Paper: PMC11225248
Gene lists read by software from the paper's tables and supplementary files (Rummagene). Names were converted to human gene symbols, whatever the organism studied; row order is not kept.

Column: 12935_2024_3422_MOESM2_ESM.docx-0-GREM1
Genes (8): ARG1, BMP2, BMP4, BMP6, CD86, GAPDH, MRC1, NOS2
